Paper: PMC9216734
Gene lists read by software from the paper's tables and supplementary files (Rummagene). Names were converted to human gene symbols, whatever the organism studied; row order is not kept.

Column: Table1.XLSX-Supplementary_Table_S3-Supplementary_table3_307_DEGs_identified_by_integrated_analysis_using_limma_algorithm_with_p_adj_0_05_Log2_FC_0_5
Caption: Click here for additional data file
Genes (299): ABHD17C, ADAM10, ADGRD1, ADGRG6, ADH1B, ADM, ADRA2A, AHNAK2, ALDH1A1, AMIGO2, AMY2B, ANLN, ANO1, ANXA1, ANXA3, AP1S3, AP3S1, APOD, AQP1, AREG, ARL14, ASAP2, ATP2A3, AZGP1, B3GNT5, BCAR3, BEX1, BMAL2, BTG2, C19orf33, C2CD4B, C3, C5orf46, C6, C7, CA12, CA9, CALB2, CAV1, CAV2, CCDC69, CCL19, CCL20, CD55, CDA, CDCP1, CDH1, CDH3, CDK7, CEL, CELA2A, CELA2B, CELA3A, CELSR1, CFTR, CHGA, CHGB, CKLF, CKS2, CLDN1, CLDN4, CLIC3, CLPS, COL11A1, COL14A1, COL17A1, COL7A1, COXFA4L3, CP, CPA1, CPA2, CPB1, CRABP2, CRISP3, CTRB2, CTRC, CTRL, CUZD1, CXCL12, CXCL8, DCBLD2, DDIT4, DDX60, DES, DHRS9, DKK1, DMBT1, DPT, DSG2, EFNB2, EGLN3, ELN, ENO2, EPHA2, EREG, ERO1A, ERO1B, ERP27, ERRFI1, EZR, F2RL1, F3, FAM3C, FBLN1, FBLN5, FERMT1, FGD6, FGFBP1, FLRT2, FN1, FNDC3B, FOXL1, FOXM1, FXYD1, FXYD2, FXYD5, G6PC2, GAPDH, GATM, GJB2, GJB3, GP2, GPR87, GPRC5A, GPX3, H1-0, HK2, HMGA1, HMGA2, HMGCS2, HS3ST1, HSPA1A, HSPA1B, HSPB6, ID1, IFI27, IGF1, IGF2BP2, IGF2BP3, IGFL2, IL18, IL1RAP, IL33, IRF6, ITGA2, ITGA3, ITGA6, ITGB1, ITGB4, ITGB6, ITGB8, JCHAIN, KCNK1, KDM3A, KIF1A, KLK1, KRT19, KRT5, KRT6A, KRT7, LAMA3, LAMB3, LAMC2, LDHA, LEFTY1, LGALS2, LIPH, LMO3, LMO7, LOXL2, MAL2, MALL, MBOAT2, MELTF, MET, MFAP4, MGP, MMP11, MOXD1, MT1G, MUC16, MUC6, MYOF, NCEH1, NDRG1, NET1, NMU, NT5E, OAS3, OCIAD2, OGN, OLFM4, OMD, OSBPL3, P4HA1, PADI1, PAICS, PARD6B, PCSK1N, PDIA2, PDK4, PFKP, PGC, PGK1, PHACTR3, PIGR, PKM, PLA2G1B, PLA2G2A, PLAU, PLAUR, PLEK2, PLOD2, PLS3, PNLIP, PNLIPRP1, PNLIPRP2, PON2, POSTN, POU2AF1, PPL, PPP1R1B, PPY, PRSS1, PTGDS, PTGS2, PYGL, RAB27B, RALA, RASA1, RBPJL, REG1A, REG1B, REG3A, REG3G, RGS5, S100A11, S100A16, S100A2, SACK1A, SACK1B, SACK1H, SCEL, SCN7A, SCNN1A, SDC1, SDC4, SEMA4B, SERPINB5, SFN, SFRP4, SFRP5, SGPP2, SLC16A3, SLC2A1, SLC30A8, SLC35F2, SLC4A4, SLCO2A1, SLIT3, SLPI, SMOC2, SOD3, SPINK1, SPINT2, SPP1, SPRR1B, SRPX, SST, SYCN, SYPL1, SYT8, TES, TGFBI, TGFBR3, THBS4, TM4SF1, TMEM119, TMEM158, TMPRSS4, TMT1A, TNFRSF21, TNFSF10, TNS4, TOP2A, TPX2, TRIM29, TSPAN1, TSPAN7, TTR, UBE2C, VEGFA, WEE1, WNK1, WNT10A, WNT7B, ZBTB16, ZFAND2A, ZNF185
